Paper: PMC12895945
Source: Rummagene, which extracts columns of genes from supplementary tables. Genes are given as human symbols even where the study used another organism, and not in the table's order.

Column: 40246_2026_910_MOESM1_ESM.docx-1-Gene
Genes (87): HSD3B7, BCKDHA, BTK, SLC26A4, CBS, ABCB11, PTS, AGL, CYBB, DBT, SLC37A4, WAS, PCCA, NAGLU, ACADVL, MCCC2, OTC, ATP8B1, NPC2, PAH, IL2RG, MMAB, SMPD1, SLC25A20, SMN1, GCDH, MLYCD, SLC25A13, IDUA, GLDC, RB1, MT-ND5, HPD, GJB3, GALT, ACADSB, ETFDH, GJB2, ACAT1, TAT, IVD, HADHA, MMUT, ABCG8, G6PD, MTHFR, SLC22A5, GALC, ASS1, FAH, TSHR, CPS1, AUH, MCCC1, HBB, DUOX2, ABCG5, MAT1A, QDPR, ASL, HMGCL, GALE, MMAA, BCKDHB, PCCB, G6PC1, BTD, ACADM, GAA, MMACHC, ATP7B, GLA, SLC25A15, HLCS, GALNS, ARG1, IDS, ACAD8, HADHB, DUOXA2, NPC1, ACADS, CPT1A, CPT2, RAG1, GALK1, PHEX

Column: 40246_2026_910_MOESM1_ESM.docx-2-Gene
Genes (87): ACAT1, G6PC1, HSD3B7, IL2RG, ABCB11, TSHR, BCKDHB, ACADS, ACAD8, ABCG5, BTD, ACADVL, BTK, MMACHC, HADHA, PAH, CYBB, GALT, DUOXA2, SLC25A15, IDUA, PHEX, RB1, MMUT, MT-ND5, IVD, PTS, ATP8B1, PCCB, MMAB, SMN1, ACADM, SMPD1, AGL, GJB3, GJB2, SLC25A20, QDPR, MTHFR, GLA, TAT, NAGLU, MCCC2, HMGCL, HLCS, NPC2, RAG1, PCCA, ASS1, CPT1A, SLC25A13, IDS, GALC, SLC37A4, ARG1, SLC22A5, ASL, DBT, GCDH, ABCG8, SLC26A4, ETFDH, G6PD, MMAA, PYGL, MAT1A, OTC, BCKDHA, WAS, ATP7B, GALNS, HBB, CPT2, ACADSB, GLDC, MCCC1, AUH, CBS, CPS1, GAA, HPD, MLYCD, GALE, FAH, DUOX2, NPC1, GALK1

Column: 40246_2026_910_MOESM1_ESM.docx-7-Gene
Genes (6): PAH, SLC22A5, GJB2, G6PD, DUOX2, GJB3

Column: 40246_2026_910_MOESM1_ESM.docx-8-Gene
Genes (18): FGFR1, DMD, ACAD8, PROKR2, TSC2, SLC22A5, SLC25A13, MYO15A, COL4A3, ABCC8, DUOX2, GJB3, MT-ND4, LDLR, G6PD, CLCN1, PAH, GJB2

Column: 40246_2026_910_MOESM1_ESM.docx-12-Gene
Genes (7): ACAD8, COL4A3, DUOXA2, FGFR1, SLC25A13, TSC2, DUOX2
